Paper: PMC8236078 (part 1 of 2)
Gene lists read by software from the paper's tables and supplementary files (Rummagene). Names were converted to human gene symbols, whatever the organism studied; row order is not kept.

Column: mmc2.xlsx-2-SARS-CoV-2_interactors-Unnamed_2
Caption: Supplemental Table S1
Genes (183): RPL11, TRMT1L, MARK3, SP1, FMR1, RANBP3, ZBTB46, MBD4, MAP7D3, CNP, MYEF2, KBTBD6, DDX19B, SOX5, MRPS18A, DNTTIP1, CNBP, CETN1, ZNF391, ZNF512B, CWF19L2, TAF9B, ATF6, PIK3R3, KDM2A, RPL38, WDR5, SLC27A4, FBXO11, TOP3A, AGPAT4, TFAM, ZC3H11A, FOXK1, ATAD3A, PARP4, PHF6, RPS20, KLF13, POLR2L, DCAF11, MRPS15, MSX2, ATP5MK, RPS3, NFX1, CDKN2AIP, ZNF691, UTP14A, HOXB9, VPS72, KATNB1, SP2, ZNF688, RPS16, PDCD2, SLC25A16, NR2F2, ZNF24, ZFP42, VEZF1, ZKSCAN4, RNF169, TAF5L, MKRN2, SLC25A22, LIMK2, KATNBL1, ATP5MF, RPS27, MSL1, MKI67, NKX2-5, RELL1, PRRC2A, FXR1, ZNHIT3, MAP7, ZNF768, CCDC137, MMUT, RAF1, HAUS3, KDELR3, COMTD1, PTDSS1, COIL, CCNG1, SENP2, C1orf174, PRRC2B, E4F1, PRMT2IP, UIMC1, GON4L, ZNF358, CEP170, TBL2, TPX2, KIFC1, CREB5, JUN, MRPL14, MRPS12, RPS18, TUBB4B, HOXC10, ALS2, SLC26A6, RPS23, WDR76, FOSB, BCAS3, ATXN7, SENP6, SCAF11, RPL36A, SRP14, TMEM120B, KIF18B, MRPS18C, FXR2, XPOT, ZNHIT6, SLC25A11, FAM204A, KAT8, RPS25, HSPA8, ABL2, PTCD2, MAZ, ZNF771, RBM42, PHC2, APTX, CHD6, SYDE1, GTPBP2, RPS5, LIPE, PRPF31, FAM8A1, MTNAP1, LAMTOR3, DDX52, CREB1, ARNT, ZC2HC1A, JUND, ARMCX2, UTP15, GTSE1, TSPO, MEN1, RPS2, SLC25A5, LIG3, TATDN2, KATNA1, RPS14, URI1, CBX8, N4BP2, TUBAL3, SLC25A21, TMPO, SEC61B, POLD3, DIMT1, YY1, NEK6, ATF3, MORC3, DHRS7B, PPP1CB, RPS11, ZNF48, CKAP4, ELAC2, TMA16, SLC25A6, RPL23

Column: mmc2.xlsx-3-SARS-CoV-1_interactors-Unnamed_2
Caption: Supplemental Table S1
Genes (319): FXR1, SLC25A22, TIMM23, COX15, ZNF629, PRDM16, TEFM, MAP2K7, TK1, ENY2, IQGAP3, MYBBP1A, ATP5MF, NUP37, SLX9, INVS, TTF2, DIS3L, ELOVL5, SQSTM1, CDIPT, MAD2L1, CDC20, MGST3, DIRAS1, ZFPL1, PET100, TUBB2A, MRPL16, COPB1, ABHD12, FOXK2, LIMK2, ABCD3, ATF3, ERAL1, SHB, ZFP91, COMTD1, GPRIN1, POP5, SLC25A16, PISD, AGK, GTF3C3, TAPT1, GTF2B, HSD17B11, ATF6, C1QBP, SLC25A5, COXFA4, PREB, FBXO5, MRPL53, MRPS12, SP3, ADCY6, SSR1, SP2, IMMT, ZNF718, POLRMT, RPL21, RNF5, POLD3, SALL2, CHCHD3, RPS20, RRP12, NUP153, ZNF592, NUMB, CCDC8, GNL3L, WDR76, BCORL1, CHD6, GLCE, ATRAID, CHSY1, NEK6, TATDN2, ATP2B1, SCAF1, VEZF1, RPS2, DDX52, NDUFAF4, LIPE, MRPS15, RAB18, MCAT, SNRNP200, MAP7D3, SLC25A15, ATP5PO, APOOL, DOLK, EIF4E2, NDUFA9, TMEM223, CDK5, RPL11, AURKB, NUFIP1, NOP58, RFC1, SLC25A33, SLC25A13, TBL2, TIMM21, TP53, PNKD, CAD, SCO2, SLC25A6, SLC1A3, ELAC2, TUBB4B, NUBPL, RPL37A, FMR1, SNRPB, STT3B, ZNF740, POMGNT1, AKAP8L, CDC25C, NOC2L, COA3, RPS25, ARMCX3, RPP30, AKAP5, RFC3, MARK3, ALG1, GIGYF2, ZNF512B, PRKD2, PCGF6, MICU1, NCAPD3, ZNF664, RPP25L, TMEM38A, HADHA, UQCR10, C1orf174, UBXN8, SRP14, PUS1, DPM1, SEC61B, NTPCR, CDCA2, TOE1, ATF1, MSL1, CDK9, MKRN2, TUBA4A, TMEM126A, TBC1D4, AAMP, ZNF574, ZNF391, SUZ12, NFXL1, ZC3H11A, MAP2K3, FAM204A, MICOS13, SLC20A1, ARMCX2, TFAM, PFKM, CDK5RAP1, LIG3, GDAP1, SLC25A1, SLC25A19, CNP, TOMM22, TMEM33, PHF6, MBD4, HLTF, SH3BP4, YME1L1, DHCR7, RAB11FIP2, KAT8, CCP110, NSUN2, HSD17B12, TSR3, SLC30A9, MRPL3, WIZ, DMXL2, SLC25A10, CUL2, RPS23, THEM6, ZMYND8, ABCB10, SCD5, GOLM1, RPS14, WDR5, SLC16A1, TBP, KSR1, ABCD1, TUBB3, GRWD1, DIMT1, DNAJA1, SIMC1, LANCL2, ZNHIT6, RPLP0, FBXL3, AATF, MKI67, MRPL14, GTF3C1, SPRTN, PRPF8, KIF2C, PTOV1, RPS3, RANBP3, DPY19L1, DDX39A, SMC3, AP2M1, TRMT1L, CCNG1, ZBTB46, RELL1, ZNF536, SFXN2, HOXD11, SLC25A23, ATP5F1C, RPS27, RAB34, JUND, NDUFA10, ALS2, RPL36A, FIS1, CDC7, PIK3R3, SP1, SLC27A4, ENPP1, WDR75, RHOT1, MADD, KEAP1, ARAF, RAF1, RHOC, EXD2, TSPO, ZNF579, MTX2, SLC25A12, MTCH1, RPS11, MYO9B, SYDE1, DDX23, POM121, RPS16, HTT, TRABD, HEATR5B, PELO, DNAJC11, ZNHIT3, RPS15A, C8orf33, TFB2M, OBSL1, FASTKD5, RAB13, ANAPC10, RNASEL, SLC25A11, NEO1, LPCAT1, ZNF655, DOCK6, RPL38, RPL23, DHRS7B, SLC25A4, PDCD2, FOSB, CREB5, GTF3C2, SLC25A21, SLC25A3, PNPT1, MAP7D1, RFC4, RPL29, GNL3, RCN2, TRMT2A, ATAD3A, CBR4, RPS18, ITM2C

Column: mmc2.xlsx-4-MERS-CoV_interactors-Unnamed_2
Caption: Supplemental Table S1
Genes (282): DR1, RPS20, EXOSC10, B3GAT3, ZFC3H1, COMTD1, SLC25A16, RELL1, RAC1, CNP, RPS9, RRP7A, GUF1, TSR3, LUC7L3, PFKM, RPL17, MRPS31, TMEM223, RPL23, PAGR1, RPF2, VAPA, JUNB, MYBBP1A, ZMYM1, NOP14, ZNF391, NOP2, MRPL16, PISD, PRPF31, TEFM, HAUS5, C2CD4C, SUPT3H, GRWD1, NEO1, DNAJC11, RPS19BP1, ATF3, GTF2B, RPS11, ESCO1, HMMR, SRSF5, SLC25A1, TMPO, GTF2H3, TOE1, CDC7, NUFIP1, AATF, SPRTN, TFAM, RPL18A, LRRC47, SP2, ATXN7, RPL10A, IQCB1, C11orf58, DDX47, HTT, ZNF852, KIFAP3, CNTLN, ZNF318, TMA16, MSX1, ACSL4, ALDH2, TP53, HMG20A, H1-10, CDKN2AIP, PAXIP1, MTR, RACGAP1, DDX10, GSK3B, ST7, EIF5B, TULP3, RPAP2, C1orf174, C1orf35, SHB, PDCD2, MUS81, ZC3H11A, APOOL, CCDC137, ZBTB7A, JUND, DHX30, ZNHIT3, DIMT1, MTX2, FOXK1, ATF6, CREB1, AKAP5, ERAL1, TAF9B, AAMP, MAP2K3, RPL36A, SPTY2D1, GPRIN1, ZCCHC3, SNTB2, SUZ12, TOMM22, MRPS12, CDC20, THYN1, RBM27, RPL29, PRPSAP1, CSNK1G1, CMAS, STAU1, PTMS, COX6C, RPS25, CHSY1, PHF6, TAPT1, PICALM, MSL1, PRC1, KIN, IQGAP3, RNF138, PUS1, TMEM33, MRPL53, DDX23, POP4, RPS5, SYDE1, SLC25A5, MPG, RBM28, EIF2S3, MFN2, HOXD11, RFC4, MGST1, SLC25A22, ZNF787, UBR4, ZNF691, NAA10, KRI1, SART1, FYTTD1, TIMM21, TOPBP1, COMMD4, KPNA5, SFXN3, TCOF1, NUMB, RPL38, CYCS, EDC3, POMGNT1, MRM1, TFB1M, GNL3, ARHGEF2, RPL37A, FBXO5, SEC61B, ZDHHC18, TRMT1L, RIOK2, PDCD2L, TOP1, RPS23, FAM204A, SP3, HEATR5B, MGST3, VAPB, COX15, ATRAID, ANAPC10, CDK5, RPS16, CCP110, TBP, RPL10, NUSAP1, RAF1, NOL7, EGLN1, RCHY1, MT1X, ZNF483, TBL2, TSLIG3A, EBF3, NOSIP, TFB2M, GDAP1, IFT56, ABHD12, DDX1, SRP14, C8orf33, NFXL1, NDUFB11, SLC1A3, BTBD8, ABCF1, ABCB7, RRS1, DHRS7B, RHOT1, WDR75, SLC27A4, PDCD11, CREB5, VEZF1, KLF12, NSUN2, PREB, RNASEL, TAMM41, RPL37, H1-2, ITPRIPL2, UBE2S, DIRAS1, ZC3H15, RFC1, TARBP1, RANBP1, NUB1, RPL21, ZNF718, SEC62, ZNF121, MAPRE2, CKAP2L, ATF1, ENPP1, RSBN1L, RPL3, RPA1, RAB24, RBM42, PPIL1, GOLM1, KAT8, IQGAP1, KIF2C, HERC5, PTRH1, TUBA4A, RPS3, FOXK2, MOGS, EZH2, UPF3B, FIS1, ELOVL5, RPL11, RPL34, GTPBP4, MKI67, DIDO1, RPS2, PLRG1, POLRMT, UTP6, RPP25L, RRP12, GAR1

Column: mmc2.xlsx-5-hCoV-OC43_interactors-Unnamed_2
Caption: Supplemental Table S1
Genes (152): UBR5, SLC25A6, DIS3, IRS4, BAG6, DCAF8, HUWE1, LTV1, TUBB3, CEP170, HOXA5, RPL23, YME1L1, TK1, ZNF649, ERAL1, PHF8, TUBB4B, MCM3AP, RCN2, SYDE1, N4BP2, EIF4G1, SHB, ZNF281, PAPSS1, DNAJA1, TFB2M, HOXD11, MAP7D3, ITM2C, RPS27, TUBA4A, STARD9, AKAP8L, TCP11L1, RFC1, ZNF718, NUB1, EDC3, BAG2, OBSL1, RPS11, FOXF2, UMPS, RAF1, GTF3C1, SP2, GET4, ARAF, TMEM126A, PAWR, GTF3C4, GNAS, SMG5, NFXL1, DNTTIP2, RFC4, ATXN2, LRCH2, KIAA1671, TUBB2A, ENPP1, OBI1, DCAF10, NDUFS6, SQSTM1, ZNF121, PDCD2, RPL37A, KCMF1, AKAP5, DIS3L, CUL7, WIZ, ATAD3A, PHF6, KAT8, MPRIP, RPP25L, RPF2, MMUT, EIF4G2, BAG5, MKI67, AHSG, POM121, HERC5, FOXG1, CDC7, HTT, ZNF655, SON, MAP7D1, ATAD1, RPS27A, SLC25A1, TBL2, MADD, WDR5, ZNF300, POLR2A, SP3, TRMT2A, ZNF391, SLC16A2, EXT1, ZMYND8, IQGAP3, GTF3C2, ETV3, PISD, COMTD1, PCGF6, ATF6, MYO9B, HSPB1, DNAJB4, ACTR8, CDK5RAP1, AURKB, AATF, LARP4B, POP4, DNAJB1, MRPL16, PTPN13, MAGED1, SPR, LARP4, SIMC1, ARMCX2, SALL2, DMXL1, TUBA1A, CCDC8, UBR4, FKBP15, ALS2, CDC20, CHSY1, SLC25A22, EHMT2, MAP2K3, WRNIP1, CCNG1, NUP153, HSPH1, TRIM26, SP1, CUL2, MYO1D

Column: mmc2.xlsx-6-hCoV-229E_interactors-Unnamed_2
Caption: Supplemental Table S1
Genes (481): CMAS, LIMK2, MARK2, LAMTOR2, TK1, NFXL1, TRABD, PIK3C2A, AGPAT2, SACK1H, TSEN34, RAD51, PHF6, YTHDC2, MED14, RPF2, SLC25A11, CTU1, DDX20, LSM7, ZC3H11A, KDM1A, ATF3, ACACA, CUL1, SREBF2, HSD17B11, ZNF121, PIK3C3, DAP3, RBM27, EXOSC10, COMMD4, CCDC47, PRAME, TUBB3, ZFC3H1, MAP1B, POLD3, DIS3, RNF5, PET100, CPSF4, TUBB2B, AIP, MAEA, CCNG1, HEATR6, MRPL4, MKLN1, RNF185, PRXL2A, FASTKD5, RTN4, AGPAT5, CDC20, PER1, KIF14, EIF3G, GUF1, RRP15, LRRC14, PTMS, MRPL53, EIF4G1, NUP133, COPS6, HDLBP, SKIC2, ELOVL5, EZH2, PNO1, GNL3, RUVBL2, ATRAID, SMCHD1, SCAF1, MIS18A, WNK1, UBL4A, FBXO5, TAF9B, RNASEL, NET1, DIRAS1, TIMM17A, PAPOLG, MRPS2, SYDE1, SP2, KDM5B, SLC25A6, NOL11, RECQL, IGF2BP3, POLK, TBC1D4, NUP214, SON, DMXL2, TTF2, AKAP5, SLC25A36, USP11, RRP12, CDC42EP1, TRIM26, TRMT2A, TBL2, ROMO1, RFC1, MADD, ATF6, RELL1, ZNHIT3, BRCA2, TMEM33, UBXN1, UBE2S, NDUFA10, SERAC1, GET4, SLBP, CHD8, ST7, CPSF3, MGST3, MUS81, NDUFB11, OSBPL11, FBXL3, G3BP1, CHSY1, DDX23, TARS1, AKAP8L, RNGTT, KDM5C, ATXN2, NUP107, TUBA4A, USP19, RPL37A, LTV1, BPTF, UPF1, MLF2, SIMC1, DYNC1LI2, TUBB2A, KIAA0319L, ACSL4, SFXN2, SH3BP4, MAD2L1, MORC4, SMU1, LRIF1, TMPO, RPS27A, DNAJB4, NKIRAS2, HCFC1, AP4E1, ENPP1, NUP188, RHOT1, FBXO7, HDAC1, RPL7L1, PRKD2, MAGEA6, NKRF, SLC46A1, DCTN5, POM121, TFB2M, DNAJB1, TARBP1, AKAP1, PRIM1, METTL13, ZCCHC3, ATXN7, MCAT, MYCBP2, SQSTM1, SPRTN, RPAP2, ANAPC1, POMT2, ACTR8, SLU7, MAGED1, AATF, AP3M1, PPIL1, CNP, SALL2, DDX11, PCGF6, BTBD8, PIP5K1A, TARS2, AFG2B, OIP5, ELAC2, SHB, SMARCAD1, HLTF, RABGAP1, NUP160, DNAJA1, CSNK2B, RRS1, PCBP2, SLC25A21, CUL2, TEX10, AIMP1, KAT8, STAU1, NUFIP1, NEK7, TBP, HSPA6, PHF8, FIS1, KPNA2, HMMR, RAD50, CAMKK1, ARAF, GATAD2A, DYNC1LI1, HERC5, DHX15, WDR45, GCLM, POLR2A, EDC3, NOP14, STK33, ZNF212, NAA10, ANAPC10, DOLK, POP4, ZNF852, MARK3, XRCC6, DHRS7B, CPSF7, ZMYM1, KIN, CDC7, CNOT6, SECISBP2L, IQCB1, OBI1, KIDINS220, NEIL3, UTP6, TRMT1L, RSU1, ZNF644, DKC1, PLRG1, GATAD2B, OPA1, SMC1A, AUP1, SLC25A13, POLR3A, SLC25A1, XRN1, PUS1, YTHDF1, RFC4, RAB24, DENND4C, ZNF391, SLC25A16, PTOV1, GEN1, SETD2, FLYWCH1, GNAS, HSPH1, CEP55, POLR2B, TUBB4B, MAGEB2, GTF3C2, MTR, EXT1, NOP2, MSI2, ERAL1, THRAP3, SMG5, N4BP2, PTPN13, UMPS, MCRS1, UBR4, KIF2C, SUPT3H, RACGAP1, MSL1, KLHL11, DHRS13, KCMF1, MTX2, ABCD1, SEC16A, RBBP8, PRPF38B, ZBTB33, SETX, SLC25A22, TIMM21, RUVBL1, MRPL24, CDK5, BAG2, BAG6, MCMBP, DMXL1, TOMM22, PRC1, SNRNP40, DNTTIP2, ZFP42, ZNF318, SCAF4, GSK3B, PELO, WDR75, ZNF598, KRI1, USP1, NXF1, RANBP2, GTF3C1, TOE1, DDX24, CEP350, MRPS31, CSNK2A2, FEZ2, PRPF40A, IQGAP1, BAG5, MSI1, ERLIN2, GAR1, APAF1, GCDH, SMG9, WDR48, RPA1, MAGED2, SUZ12, SMC3, TUBB6, PDCD11, NOP9, SPRYD3, SNRNP200, MRPL20, DGKE, ZNF718, TMEM126A, PTRH1, CARS1, SLC1A3, PRPF4, SLC25A5, KEAP1, TBK1, CAMK2D, AAMP, MFN2, G3BP2, MRM1, MAP1S, ABHD12, U2SURP, SAMM50, ZFYVE26, RSBN1L, APBB1, RPP25L, PIGX, LAMC1, PRPF8, CCDC88A, COXFA4, SNRPB, TRAPPC5, MTHFSD, MRPL16, SRSF5, ZNG1B, HAUS6, AP3D1, DCTN2, IQGAP3, EBF3, IMMT, RAF1, RIOK1, SLC25A12, APOOL, DHX30, ARMC6, AP2S1, DCAF8, SLC25A19, SLC25A23, TATDN2, AMFR, MAPRE2, DHX37, NCAPG2, DNAJC11, KDM3B, G6PD, TCP11L1, AP1G1, ARCN1, WRNIP1, NOL7, EXOC6, DHX9, RPL23, AP2M1, SLC25A33, DIS3L, ZNF655, ATAD3A, CAD, ABCB7, FOXK2, SPTY2D1, RRP7A, IFT56, TUBGCP4, ARHGEF2, AHSG, EHMT2, DNA2, NUP155, DSN1, CEBPZ, LARP4, EIF2S3, CDC73, VMA12, ZNF691, RPL29, METTL15, PISD, COX15, CNOT8, EIF5B, PJA2, RBM28, VDAC3, TTLL4, PRR14, DDX10, FAM204A, DIDO1, WDR12, ZNF787, H1-10, RADX, RIOK2, YME1L1

Column: mmc2.xlsx-7-Overlap_HighConfidence-SARS-CoV-2
Caption: Supplemental Table S1
Genes (37): SEC61B, PRMT2IP, CREB5, RPS16, CEP170, ATF6, PIK3R3, TMEM120B, JUND, PRPF31, PRRC2A, MKRN2, KATNBL1, FMR1, ZNF512B, C1orf174, TMPO, MSX2, MKI67, RPL38, ZNF768, URI1, CCNG1, MAZ, TATDN2, ATF3, WDR76, FXR1, ZNHIT6, VEZF1, SENP2, POLD3, FXR2, RPS18, SP1, RPS2, RPS11

Column: mmc2.xlsx-7-Overlap_HighConfidence-SARS-CoV-1
Caption: Supplemental Table S1
Genes (41): AKAP5, CUL2, POLRMT, CHSY1, SP3, MKI67, TUBA4A, ATF6, PNPT1, TFB2M, APOOL, COX15, SP2, DIRAS1, ZMYND8, HTT, CCNG1, SP1, FMR1, MKRN2, MADD, RPS11, VEZF1, MAP2K3, ATF3, RPL23, SLC25A5, CREB5, DIMT1, SLC1A3, MTX2, RPL38, SLC25A6, RPS16, SLC25A33, RPS2, SLC25A16, SLC25A1, ITM2C, ERAL1, MGST3

Column: mmc2.xlsx-7-Overlap_HighConfidence-MERS-CoV
Caption: Supplemental Table S1
Genes (37): ZCCHC3, FAM204A, EIF5B, RBM28, LRRC47, ARHGEF2, SEC62, DDX1, JUNB, TOE1, AKAP5, SUZ12, SLC25A16, APOOL, RPL37A, HMMR, STAU1, SRP14, MSL1, SPRTN, VAPA, PDCD2, RPL29, DIRAS1, CDC20, TARBP1, RPP25L, PAGR1, THYN1, ESCO1, FOXK2, ATF3, RPL11, EXOSC10, RPS25, MKI67, MT1X

Column: mmc2.xlsx-7-Overlap_HighConfidence-hCoV-OC43
Caption: Supplemental Table S1
Genes (28): TUBA4A, MADD, ZNF300, CEP170, MYO9B, AATF, RPP25L, DNAJB1, CCDC8, BAG2, AHSG, GTF3C2, RPL23, SALL2, WDR5, BAG6, ATAD3A, RPS27A, TFB2M, UBR4, POM121, SQSTM1, ZNF649, ATF6, HOXA5, ENPP1, MAP7D1, SPR

Column: mmc2.xlsx-7-Overlap_HighConfidence-hCoV-229E
Caption: Supplemental Table S1
Genes (80): POLR2A, SUZ12, EBF3, HERC5, RBBP8, RIOK2, PDCD11, SQSTM1, SYDE1, AP3M1, EIF5B, SECISBP2L, ATXN7, PRPF38B, MSL1, ERAL1, EDC3, SLC1A3, DNTTIP2, MRPL53, SLC25A16, ATRAID, PJA2, RRP12, MFN2, IQCB1, PLRG1, MADD, RTN4, ZNF391, RADX, UTP6, BPTF, LAMC1, ARHGEF2, ZNF718, EXOSC10, GNAS, PCGF6, MTX2, RUVBL1, ZNF121, CDC20, BAG6, HDLBP, SP2, AKAP1, COMMD4, RPAP2, MRPL16, RPP25L, MTR, MAGED1, CAMKK1, SMCHD1, NOP14, UBR4, HCFC1, SIMC1, SMG9, TUBA4A, SON, GET4, SLC25A1, G3BP2, ZNF212, AHSG, LARP4, HSPA6, SPRTN, PISD, AATF, STAU1, MAPRE2, DNAJB1, IQGAP3, UBL4A, RBM28, PTOV1, MRPS31

Column: mmc2.xlsx-7-Overlap_HighConfidence-Unique
Caption: Supplemental Table S1
Genes (173): C1orf174, SLC25A5, UBL4A, SRP14, SENP2, SP1, PDCD11, MAP2K3, FOXK2, SLC1A3, ATF6, TARBP1, LAMC1, SYDE1, EDC3, FMR1, SPRTN, PRMT2IP, RPS27A, COMMD4, MRPS31, PNPT1, FXR1, HCFC1, DIRAS1, RTN4, STAU1, AP3M1, MAGED1, TUBA4A, RPL29, NOP14, EIF5B, BAG6, TFB2M, RPAP2, HERC5, ZNF718, SPR, UTP6, URI1, HDLBP, RPL37A, SLC25A33, CREB5, EBF3, MSL1, GTF3C2, HMMR, CHSY1, MKI67, AKAP5, KATNBL1, SECISBP2L, SP3, ERAL1, G3BP2, HOXA5, RBBP8, RPL38, BAG2, COX15, PDCD2, RUVBL1, MRPL53, AATF, ATF3, DDX1, UBR4, MKRN2, SEC61B, VEZF1, RPP25L, DIMT1, MAZ, SP2, TMEM120B, MSX2, CAMKK1, CDC20, RADX, SLC25A6, MTX2, POM121, RRP12, FAM204A, ZMYND8, ZNF212, IQGAP3, PTOV1, SLC25A16, POLD3, ESCO1, SIMC1, PISD, PRPF31, IQCB1, RPL23, CUL2, MRPL16, CCDC8, MAP7D1, MGST3, PCGF6, MADD, DNAJB1, ITM2C, MFN2, POLRMT, RPS11, JUNB, POLR2A, AHSG, RPS18, GNAS, RPS16, PAGR1, SUZ12, VAPA, TMPO, ZNF768, ZNF121, WDR76, SQSTM1, THYN1, LARP4, EXOSC10, AKAP1, ATXN7, ZNF300, WDR5, SMCHD1, CEP170, BPTF, PIK3R3, SON, PLRG1, ARHGEF2, PRPF38B, CCNG1, SEC62, JUND, ENPP1, RPS2, SALL2, GET4, MTR, ZNF512B, TATDN2, MAPRE2, ATRAID, FXR2, SMG9, ZNHIT6, RPL11, ZNF649, PJA2, TOE1, RPS25, SLC25A1, ZNF391, HTT, RIOK2, APOOL, LRRC47, ATAD3A, ZCCHC3, DNTTIP2, RBM28, MT1X, PRRC2A, HSPA6, MYO9B

Column: mmc6.xlsx-2-SARS-CoV-2_interactors-Unnamed_2
Caption: Supplemental Table S5
Genes (395): ENTPD7, CNNM3, LMAN2L, FKBP10, DHCR7, RNF5, YIPF4, MBTPS2, NUP107, MSMO1, GBF1, MBOAT7, ELOVL1, SLC7A6, STT3A, ALG8, ATP1A1, HLA-DQB1, TAP2, MCOLN1, SLC25A22, WLS, TM9SF1, SLC25A3, NEK6, MBOAT2, ZW10, ORMDL3, CTU2, TUBA1A, TM9SF3, TMCO1, DYM, TMEM248, CCDC167, AUP1, GPAA1, SLC5A3, ANO10, MFSD8, AGPAT3, FASTKD5, TM7SF3, TMEM208, NCAPD2, TSPAN15, CRELD1, AIG1, ATRAID, VDAC2, PAQR3, DAD1, TELO2, YIPF6, SEC61A1, ERGIC3, TMEM97, SFXN5, SERINC3, TRIP13, SLC39A7, DNAJC3, SLC30A7, MTCH2, SLC7A5, FAR1, ERLIN2, ADAM9, SLC38A1, INTS2, ZNF81, PLD3, PLSCR1, PHB1, TIMM50, RAB32, ATP5F1C, HM13, FAR2, NAT14, SLC39A10, LCLAT1, ABCD3, IPO9, MTX2, SEC11C, BCL2L11, COG6, MED25, GUSB, ATP5MC3, LMAN1, ARL6IP1, TMEM11, HLA-B, TOR1AIP2, TSPO, TMED5, NAGA, UBIAD1, MMS19, MICOS13, RPS27, LBR, ALDH3A2, ZDHHC21, ADCY3, SLC39A14, NDUFA6, HSD17B12, FBXW9, TMEM106B, NDFIP2, TMED2, SEC11A, BRI3, VDAC1, SLC30A5, ALG3, APH1A, TECR, TCTN3, HEATR1, MAN2A2, XPOT, RTN3, SEC61B, UBXN8, TMEM223, TM9SF2, COX16, TUBB3, SLC25A6, PDHB, RARS2, RFT1, RPS27A, TMEM175, ABCC1, DIPK1B, TMEM43, GET1, RPN2, TMEM109, F2RL1, TM2D3, ERLIN1, AGPAT2, PIGT, PCBP2, HSD17B11, ARL6IP5, ATF6, PGRMC1, RHBDD2, SLC44A5, C5orf15, SYNGR1, SCARB1, SSR3, PEX3, TMUB2, UBAC2, UGT8, ATP2A2, NDUFS8, CHRNA5, SMIM7, MT-ND1, ZNF664, SLC3A2, TMEM184B, PTK7, SLC25A5, PARL, FANCI, SEL1L, XPO4, NUP188, CLGN, GGCX, CDIP1, SURF4, PPP4C, CSE1L, NXPH4, BRF2, TMEM9, CMTM4, SLC33A2, LTN1, TUBB2B, DHCR24, SIGMAR1, HLA-C, SLC16A1, TLCD3A, TTYH3, TMEM33, PHB2, ATP5PF, C1GALT1C1, TMEM87B, AGPAT1, TRAF7, AKAP8L, LAMP2, NUP205, SERINC1, TMEM161B, SPTLC2, YIPF3, LPCAT1, UGGT1, CLN5, DERL2, SLC39A3, CDS2, TRAM1, SLC35E1, TUBB, NETO2, RAF1, VKORC1, DOCK4, XPO1, RIF1, SLC39A6, TMBIM6, DNAJC11, DNAJB12, KDELR3, SV2A, GLT8D1, CHID1, SLC25A10, SPCS3, MT-CO2, HERPUD1, TMEM231, FADS2, CLPTM1L, CHCHD3, TPRA1, ATP5F1E, ATP1B3, FZD7, GANAB, ALG10, FUCA2, ERGIC2, CTSD, LPCAT3, FADS1, SLC49A4, NPEPPS, DNAH5, CMTM3, WFS1, CLPTM1, HS2ST1, ATP6AP1, NTPCR, SLC7A8, MAGED1, CERS1, MAGT1, EI24, COMTD1, SLC30A9, IPO7, TTC14, SLC33A1, SP1, SLC7A11, GCDH, EMC10, ATP5PD, DDOST, OXA1L, TNPO3, EMD, SYS1, ADAM17, RPN1, SLC6A8, CERS5, SLC26A6, TMEM147, BCKDHB, ALDH1B1, ATP1B1, MBNL1, DERL1, CANX, MON2, AMFR, SRD5A3, DOP1A, PTDSS2, PIGS, STT3B, TTC28, ATP2C1, TMEM209, GPR137, STK36, IKBKB, MT-ND4, CEPT1, THEM6, ARV1, PTDSS1, SLC10A7, SMPD4, TPCN2, NR2F2, SLC7A1, COMT, GHITM, SLC67A1, NCSTN, COXFA4, CERS6, ATP2B1, SGCE, FITM2, SLC26A11, ATP2A3, CLCN3, VDAC3, FNDC3B, KDELR1, AGPAT4, KIAA2013, PACC1, SSR4, TMT1B, DPAGT1, SPINT2, POMT1, RNF185, ATG9A, TMEM177, CD70, TXNDC12, DERL3, BRI3BP, MEN1, NPC2, MFSD11, SCD, COG8, RNF170, COL18A1, CLCN5, GPX8, PRKDC, SAMM50, MFAP3, NRM, DCP2, REEP5, DHRS7B, SLC35B2, VKORC1L1, ATP8B2, XPO5, FADS3, VMP1, PEAK1, BTAF1, DHX32, ADAMTS1, IMMT, WNT10B, SLC19A2, TMEM161A, SLC1A5, NUP85, SLC35F5, CCN1, LPGAT1, SLC23A2, SIDT2, GOLT1B, TMED9, TMEM106C, CXCR4, DRAM2, TUBA1C, IFNGR1, ZNF217, ELOVL5, UQCR10

Column: mmc6.xlsx-3-SARS-CoV-1_interactors-Unnamed_2
Caption: Supplemental Table S5
Genes (550): ALG10, ZNF81, B4GALT4, SURF4, MT-ND1, OTULINL, ATP1B1, PACC1, TECR, CDIPT, SFXN5, MTCH1, TMEM208, ATP6AP2, SLCO4A1, ZNF664, GPX8, DGAT1, RHOT2, CCN1, TCTN3, NUP205, SLC3A2, TGFBR1, GALNT1, PIGU, PON2, WNT10B, TRAM1, SCARB1, WFS1, COG7, SLC39A7, HLA-DQB1, SLC30A9, TMEM120A, ARL6IP1, SLC25A22, MDN1, IPO11, MOGS, HMGCR, ENDOD1, HS6ST2, ITGA4, SPCS3, CD70, DIPK1B, GK, NRM, SLC39A10, TMEM175, STC2, TMEM126A, BTAF1, PRXL2A, TPCN2, LMAN2L, TXNDC15, IGF2R, ERP44, SLC12A2, SLC26A6, SLC9D1, HLA-DPB1, DDOST, MGAT1, ENTPD7, SLC20A1, TOMM22, GLA, PGM3, ATP5MG, PIGM, DSC3, GPR155, MT-CO2, SLC49A4, FOXRED2, CLCN3, SPNS1, RHBDD2, LAMP1, FADS3, NAT14, F2RL1, TSPAN15, RARS2, ACP2, EDEM3, MTX2, COX18, XPOT, DGCR2, CYC1, CRTAP, OS9, ABCB8, EMC2, POMT2, UGGT1, SLC5A3, TMEM223, ATP5PB, SLC39A6, MAN1A1, SLC25A13, SLC27A4, ABCD3, POFUT2, EDEM1, VDAC3, ABCB10, SMIM7, TMED5, SRD5A3, TUBA1C, VARS2, SLC44A5, ELOVL4, SEC61A1, COG6, THEM6, TNPO1, TM2D3, SEC11C, TMEM41A, SERINC1, ORC4, CERS5, C1QBP, SLC1A4, AGPAT5, SLC25A3, GCDH, SAMM50, LAMB1, GBF1, ERLIN1, ALDH3A2, C1GALT1, PLD6, FRRS1, VDAC1, TMEM41B, RANBP6, CHRNA5, HS2ST1, EXOC5, SIDT2, SLC25A33, MCOLN1, EMILIN2, SLC25A4, ANO6, CIAO2B, VKORC1, GLG1, DENND11, EMB, APLP2, ATP1B3, MSMO1, IMMT, TXNDC11, DHRS7B, RHOT1, NUS1, SLC2A12, LMAN2, CLGN, SLC30A5, TTC17, ATP2B1, ORMDL3, EMC10, YIPF3, VKORC1L1, TOR1AIP2, MTOR, ERGIC2, TLCD1, ATP5PF, STT3B, C1GALT1C1, ATF6, TOP1, SLC9A9, TMEM9, EVI5L, SLC26A11, PVR, MICOS13, SFXN4, SLC39A3, ATG9A, MAP2K7, FAM3A, TRAF7, LPCAT3, SPINT2, VAC14, YIF1A, SLC25A17, HLA-C, CNNM3, DHRS13, NOP9, B4GALT7, IKBKB, EXT2, SEC62, DNAJC3, GUSB, SLC35F2, IGF1R, GET1, HLA-DRB1, NUP85, DNAJC16, TMEM181, SOAT1, SP1, B3GAT3, SIGMAR1, GLT8D1, GANAB, PEAK1, DIPK2A, MAGT1, PRKDC, TMEM97, CCPG1, PIGN, COG1, BRF2, TMEM106B, VMP1, MAN2A1, ARV1, SLC29A2, TUBGCP4, COXFA4, PHB2, SLC25A19, RAB15, APOB, AGPAT2, ATP5F1C, SEC61A2, ATP1A1, POLR2I, TPRA1, ERLIN2, MMS22L, GPC4, RNF5, NDUFA9, EI24, ST7, GLMN, ELOVL5, EMILIN3, LRP4, HEATR1, ATP5PD, MCU, PAQR3, PPT1, PLOD1, COMTD1, SLIT2, FADS2, TOR1A, PTPN1, ABCC1, ADAMTS1, PIGO, SLC7A1, NDUFS1, TMEM11, FASTKD3, SLC75A1, STT3A, MGST3, DNAJB12, TMEM165, ABCD1, NBAS, SLC38A1, GPAA1, UBAC2, XPO1, GOLT1B, DERL1, SLC35B2, APH1A, EMC1, PPIC, HLA-B, RHBDD1, WLS, ATP5PO, ZW10, SEL1L, ZNF146, COX16, SCD, ZMYM1, SLC35E1, RAB34, CCDC167, CLPTM1, AGPAT1, NDFIP2, LMAN1, LPGAT1, TSPO, QSOX1, MANF, CHID1, ADAM9, TTC13, AGPAT4, CRELD1, LAMP2, AGPAT3, SQSTM1, KIAA2013, NOMO1, NUP107, RFT1, PIGK, NPC1, POMT1, DNAJC11, SLC7A2, TELO2, CHST14, SMPD4, NDUFAF4, TMEM209, RFC3, ADCY3, FADS1, COX15, ATP2A2, HSDL1, SV2A, SLC1A3, NAGLU, UQCRH, OPA1, AMFR, REEP5, SLC22A5, NXPH4, SLC25A1, KDELR1, TUSC3, UGT8, M6PR, NETO2, TM9SF2, SGMS1, UBXN8, SLC25A5, NT5DC2, ALG3, MFSD8, ITGB1, CHCHD3, TNFRSF1A, DNAJB14, NDUFA7, STRN3, SLC7A8, DCP2, SORT1, CMTM4, DPAGT1, DOCK4, IPO9, FAR2, SYS1, TRIP13, RNF170, RIPK4, BPNT2, P4HA2, TMBIM6, TMEM109, CLPTM1L, SP3, BIRC6, KDELR3, ATP13A1, SERPINH1, HAX1, PLXNA1, TMEM106C, YIPF4, GXYLT1, TM9SF1, PHB1, NDUFA12, FAR1, ALG8, ACSL1, TONSL, RPN2, RNF139, ALDH1L1, TMT1A, WRNIP1, TIMP3, LPCAT1, PTDSS1, ASIC1, NCLN, TMEM120B, MTCH2, SLC1A5, SLC35F5, ZDHHC21, LAMC1, ENPP1, ECPAS, PTPMT1, XPO6, NDUFS3, PGAP4, ABHD12, SLC7A5, NAGA, RNF185, PEX3, AKAP8L, SLC25A10, IPO7, CAND2, SLC6A15, TLCD3A, ATP6AP1, CLSTN1, NDUFS2, DERL3, GFRA1, GALNT14, OXA1L, SGCB, BRAT1, SLC2A1, THADA, SYVN1, AUP1, PIGT, VDAC2, PGRMC1, RAF1, SLC33A2, CTSD, NPLOC4, TRAM1L1, MAN2A2, CAV1, DHCR7, PIGS, UBL4A, SLC29A1, TMEM161A, TMED9, CDC50A, DNAJC30, ERGIC1, INTS2, ATP13A3, NHLRC3, SLC7A11, CANX, HSD17B12, CHPF, PREB, COCH, BUB1, PLD3, ATP5MC3, VMA12, MON2, RNF128, ITGA5, ATP5F1E, PIGG, CPD, EMC3, MGAT2, GGCX, ARL6IP6, SPPL2B, PTDSS2, HERPUD1, TNPO3, MBOAT2, PLSCR1, MFSD11, GBA1, APP, IFNGR1, GALNT2, PPIB, ERLEC1, TUBB4A, TMEM231, EGFL7, TMEM33, NCSTN, LEMD2, STX18, ZNG1B, ZNF740, FKBP10, RPN1, TMEM147, SLC25A6, ROMO1, ATM, CERS1, BRI3, DERL2, ALG9, QPCTL, RMND1, NDUFB8, TFB2M, TGFBR3, CERS6, UBIAD1, FZD7, HEXB, ERGIC3, ERAL1, SLC7A6, DOLK, ITGAV, HM13, HSD17B11, CHPF2, CSE1L, SLC38A10, JTB
